Paper: PMC12315281
Gene lists read by software from the paper's tables and supplementary files (Rummagene). Names were converted to human gene symbols, whatever the organism studied; row order is not kept.

Column: 13098_2025_1880_MOESM2_ESM.xlsx-Sheet1-Supplementary_Table_S2_Pyroptosis-Related_Genes_list
Genes (59): TUG1, NINJ1, TLR4, ELAVL1, H2AC20, STAT3, STAT2, MEFV, FOXO3, IFI27, GSDMD, TXNIP, ATG5, TREM1, CYCS, CD274, DHX9, TNFRSF21, DDX3X, CARD8, TRIM21, CTSG, BRD4, PRMT5, NEK7, TREM2, H2AX, MAPK14, NAIP, CASP7, STING1, APIP, GBP1, PTX3, NFKB1, MAP3K20, FOXP3, SESN2, TRIM24, GBP5, MAPK11, MTOR, SIRT1, NFE2L2, HDAC2, MMP9, DPP8, AGER, CHMP7, FLNA, ADIPOQ, VEGFA, NLRP9, ELANE, DPP9, ZBP1, DNMT1, TRAF3, METTL3

Column: 13098_2025_1880_MOESM2_ESM.xlsx-Sheet1-Unnamed_1
Genes (59): PRG2, SERPINH1, CD55, BCL6, PAH, RELA, GSTP1, RASGRF1, GABRG3, RPL3, RPL7A, COL2A1, DHX8, ACSM3, SSR1, IRF1, PVALB, USP48, S100A8, RPL27A, CA1, CYBB, SLC4A2, ANKLE2, CUL4B, RBM26, SIRT6, CLEC3B, H1-1, H1-2, HMGB1, SRP14, ZNF329, GGT1, GZMB, GALNS, P4HA1, PLAUR, RPS19, CPA3, FSTL1, FCGRT, GSDME, FKBP10, BRCA1, SERPINC1, HP, S100A9, TRAF2, FMR1, CDKN1B, GAR1, ALOX15, PROM2, LCN2, PPIC, H1-5, CMA1, HEATR5A

Column: 13098_2025_1880_MOESM2_ESM.xlsx-Sheet1-Unnamed_2
Genes (58): PCSK9, TRIM45, NR4A1, ANXA3, IKBKG, CPTP, PRDM1, ANXA1, S100A4, FUS, RBMX, IRF2, GJA1, SDHB, IKBKE, ZNF532, TRAF6, SIRT3, MDH1, SNRPN, PAK2, IFI16, UBR2, APOE, ULK1, INPP5D, PTPN11, TOMM20, IQGAP1, SLC46A2, MLKL, ETS1, TNFRSF11B, ADAR, TET2, ALKBH5, GATA6, CRTAC1, SIGLEC15, PKM, GATA1, PINK1, ARID5B, HTRA1, CASP6, SNIP1, CASP8, NINJ2, VDR, SMAD2, IL17A, KIF23, ROCK1, CTSV, P2RX7, CEBPB, UTS2, SQSTM1

Column: 13098_2025_1880_MOESM2_ESM.xlsx-Sheet1-Unnamed_3
Genes (58): MYH9, IKZF1, ACTG1, YTHDF2, FOXO4, TPM3, FPR2, AQP1, TRIM25, IL18, APOA1, SPTAN1, SMC4, USP14, ATP6AP1, NLRX1, SLC16A4, TRIM38, BSG, DTX3L, IL1B, STAT5A, PIF1, USF2, FGF21, KCNK5, CXCL8, KIF11, PLA2R1, SLC6A14, IL1A, MALT1, YAF2, FASN, IL37, IL32, GABARAP, OTUD4, EEF2K, APOC3, TNFSF10, CHRFAM7A, COL1A2, TFAM, MUC1, GABARAPL1, NEDD4, SGK1, SLC30A7, SPTBN1, NDUFA13, PGF, SYVN1, SETD7, USP25, MVP, SMURF2, FAT1

Column: 13098_2025_1880_MOESM2_ESM.xlsx-Sheet1-Unnamed_4
Genes (58): GSK3B, DNMT3A, LETMD1, MFHAS1, CDK9, MPEG1, ABL1, AIM2, PRF1, EZH2, VPS4A, TRIM59, VSIG4, MST1, HSP90AB1, SNRK, CITED2, ZDHHC1, AMIGO2, PTGS2, IL6, ICAM1, HDAC6, HSP90AA1, PRIM1, SUZ12, GNA15, SF3A2, GSDMC, PRIM2, EPHA2, H3-3A, RBBP7, STK4, IRF9, DNMT3B, POLA2, VTN, IRF3, EED, RBBP4, POLA1, MELTF, UCP1, TIFA, FGF5, SREBF1, H2BC21, H2AZ2, H3C1, TLR2, KLF4, EZR, PPARG, MCOLN1, TLR3, H3-3B, TSLP

Column: 13098_2025_1880_MOESM2_ESM.xlsx-Sheet1-Unnamed_5
Genes (58): H4C11, NFKBIA, H3C8, H4C16, H4C4, H2AC6, H2BC4, H2BC12, H2BC14, H2AJ, PTEN, H2AC7, H4C6, H3C4, H2BC10, H4C12, H3C7, H2AC4, H4C15, H4C5, TP53, H2AC19, H2BC11, H3C2, LOC102724334, H4C2, NLRP3, RNF103-CHMP3, H2BC9, H3C15, H4C9, H2BC6, H2BC15, H4C1, H3C11, H3C10, H2BC17, H2BC8, H3C12, H4C14, H4C3, H2BC1, H2AC14, H2AC8, H2BC5, H3C3, H4C8, H2BC7, H2AB1, H2AC18, H2BC26, H4C13, H3C14, TP63, H2BC13, H2BC3, H3C13, H3C6

Column: 13098_2025_1880_MOESM2_ESM.xlsx-Sheet1-Unnamed_6
Genes (58): LMNA, TAF6L, HSP90B1, ADORA2A, FLOT1, METTL14, TFG, ZEB2, USP18, PRKN, ACTN4, STAT6, PRTN3, IFNB1, RRBP1, RSL1D1, ANLN, MRE11, ADORA1, GSDMA, APOL1, CA9, IL36G, USP8, TRIM64, CRYZL2P-SEC16B, CAMP, FNDC5, IL36B, TCEA3, NOP2, GBP3, S100A12, TRIM31, SOCS1, PARP1, SERPINB1, KDM5D, OSM, RSF1, NOP56, GSDMB, DRD2, ADORA3, HDAC3, PECAM1, LDLR, MAP3K7, FNDC4, NR1H2, CBFB, CASP9, DUOX1, USP47, MKI67, GBP2, RCN1, ADORA2B

Column: 13098_2025_1880_MOESM2_ESM.xlsx-Sheet1-Unnamed_7
Genes (58): NLRP1, NLRC4, BIRC3, NOS1, ALK, IRGM, CALM2, PYDC2, E2F4, TNFAIP1, BHLHE40, CAPN1, VCAM1, CALM3, APAF1, BECN1, CDK1, ATOH8, DPEP1, CALM1, HKDC1, USP9X, BRCC3, TACR1, LY96, BIRC2, NLRP13, TAC1, MIB1, SUGT1, CNR1, NLRP2, BNIP3, MYD88, SNAP25, TFAP2A, NOS2, CHMP1A, TUBB6, RIPK3, JUN, PKN2, BHLHE41, DKK1, UBE2D2, CCL5, ANO10, TLR8, GLMN, MAP2K6, XIAP, CSNK1A1, FADD, WFDC12, VIM, ATG16L1, ANO6, PANX1

Column: 13098_2025_1880_MOESM2_ESM.xlsx-Sheet1-Unnamed_8
Genes (58): KRT80, MAPT, CASP10, SOX10, POP1, IRAK3, MS4A2, NCR1, CFH, NLRP7, CCDC6, TNFSF13B, MDM2, SPP1, HNRNPA2B1, ORMDL3, EGFR, PEPD, GAPDH, GSTO1, BGLAP, XPNPEP1, ADRB2, FTO, COL1A1, CRKL, RUNX2, NFS1, CSTB, STXBP1, PRDX6, YWHAE, YWHAZ, PYCARD, APP, BCL2, AXL, HUWE1, ALPL, AKT1, DGCR8, TRPA1, CHI3L1, NLRP6, IL1RN, ACE2, IL13, RIPK1, ATF6, CD14, ANXA2, TLR9, HSF1, BTK, IL27, IFIH1, ASIC1, MUC20

Column: 13098_2025_1880_MOESM2_ESM.xlsx-Sheet1-Unnamed_9
Genes (58): CHMP4B, USP24, CDC37, UBE2D3, MAVS, RAB5A, SCAF11, IGF2BP3, SEC22B, STXBP3, NOD2, VPS28, AHSA1, HNRNPC, CLEC5A, GPX4, SIGLEC14, CASP1, STXBP2, TIRAP, FXYD6, BAK1, GZMA, EIF3C, IL13RA2, CASP5, CHMP4A, MELK, UFL1, BNIP3L, GPER1, VPS4B, ATG3, BST2, CHMP2A, NOD1, IL18BP, PRKACA, PJVK, LYST, SRPK1, CHMP2B, ATG7, TNF, CASP4, BAX, TRPM2, LRPPRC, DEPTOR, CASP3, ERP44, PDCD6IP, CHMP4C, CGAS, PLCG1, CHMP6, BTN3A1, CHMP3

Column: 13098_2025_1880_MOESM5_ESM.docx-0-Gene
Genes (7): PINK1, CPTP, GAPDH, FSTL1, HDAC3, NOD2, ULK1

Column: 13098_2025_1880_MOESM8_ESM.xlsx-Sheet1-Supplementary_Table_S8_Univariate_Logistic_Regression_Analysis; 13098_2025_1880_MOESM8_ESM.xlsx-Sheet1-Unnamed_6
Genes (9): ULK1, RELA, CPTP, NOD2, NLRX1, TLR3, FSTL1, PINK1, HDAC3

Column: 13098_2025_1880_MOESM11_ESM.docx-0-mRNA
Genes (5): HDAC3, FSTL1, ULK1, PINK1, CPTP

Column: 13098_2025_1880_MOESM11_ESM.docx-0-TF
Genes (32): MYC, JUNB, EP300, MAX, GABPA, JUN, TEAD4, JUND, ELF1, POLR2A, STAG1, STAT3, RUNX1, CEBPA, CTCF, ERG, HNF4A, SMC3, REST, CEBPB, NFYB, EGR1, RAD21, SP1, SMARCA4, E2F6, FOSL2, ESRRA, FOSL1, SPI1, FOS, NRF1
